Paper: PMC11194426
Gene lists read by software from the paper's tables and supplementary files (Rummagene). Names were converted to human gene symbols, whatever the organism studied; row order is not kept.

Column: Table_1.DOCX-0-Unnamed_0
Genes (6): CD4, CD8A, CD38, F3, PTPRC, CD14
